Paper: PMC12215727
Gene lists read by software from the paper's tables and supplementary files (Rummagene). Names were converted to human gene symbols, whatever the organism studied; row order is not kept.

Column: 41525_2025_505_MOESM3_ESM.xlsx-Table_of_phenotypes-Gene_s
Genes (44): EXT2, CFAP410, STXBP1, LARP7, PSMD12, GJB2, EPG5, PACS1, PIK3R1, ABCA4, ZNF711, SLC35A2, PIGG, SMARCB1, MC4R, MT-ND3, SLC17A5, COL12A1, SMAD6, PIGA, TYR, COL4A1, SON, KCNB1, DNAJC19, SLC25A19, PANK2, VPS53, ADCY5, BBS1, PPP3CA, OCA2, HMGA2, POLG, DSG2, PIK3R2, EP300, VWF, UNC13A, PLVAP, HYDIN, NSD1, KCNH2, CTNNB1

Column: 41525_2025_505_MOESM4_ESM.xlsx-Supp_table3_outlier_CNV_genes-gene_id; 41525_2025_505_MOESM4_ESM.xlsx-Supp_table3_outlier_CNV_genes-genename
Genes (57): CPQ, IFT27, SLC25A6, UFD1, MRPL40, TXNRD2, KIF5B, DGCR6L, ZNF74, SNAP29, MYH9, MIF4GD, GNB1L, P2RY8, ARHGAP12, EIF3D, COMT, ASMTL, NDE1, AKAP17A, APOL6, DGCR8, MED15, CEP20, C22orf39, CSF2RA, TANGO2, HIRA, NCF4, ZNF438, ABCC1, ZDHHC8, ZEB1, TXN2, TRMT2A, RTL10, ZBED1, KLHL22, APOL3, CD99, APOOL, DGCR2, SLC25A19, MARF1, TASL, EPC1, PTDSS1, MTERF3, LZTR1, ESS2, PI4KA, DHRSX, RANBP1, APOL2, SEPTIN6, CRKL, THAP7

Column: 41525_2025_505_MOESM5_ESM.xlsx-Supp_Data4-gene_id; 41525_2025_505_MOESM5_ESM.xlsx-Supp_Data4-genename
Genes (40): TXNRD2, RTL10, RANBP1, ESS2, THAP7, MARF1, KLHL22, ZNF74, C22orf39, ZEB1, DGCR6L, AKAP17A, DGCR8, TRMT2A, ABCC1, APOOL, TANGO2, PI4KA, NDE1, DGCR2, UFD1, ZNF438, EPC1, MRPL40, MED15, HIRA, SEPTIN6, CSF2RA, LZTR1, SNAP29, ITM2A, ARHGAP12, CEP20, CRKL, EIF1AX, MIF4GD, KDM5C, ZDHHC8, COMT, KIF5B
